Paper: PMC12005537
Gene lists read by software from the paper's tables and supplementary files (Rummagene). Names were converted to human gene symbols, whatever the organism studied; row order is not kept.

Column: ppat.1012467.s003.xlsx-Sheet1-Unnamed_1
Genes (341): ABAT ABCB10 ACAP2 ANTXR2 ANXA1 ARHGAP15 ARID4A ARID4B ATAD2 ATF1 ATF2 ATF3 ATF4 ATF5 ATF6 ATF7 ATP5F1E BACH2 BATF BATF2 BATF3 BCL11B BIRC2 BIRC3 BRD2 BRD3 BRD4 BRIP1 C7orf57 CALY CBLB CCDC141 CCNK CCNT1 CCNT2 CD28 CD69 CDH4 CDK6 CDK9 CEBPG CELF2 CENPF CENPI CENPP CHD4 CHST11 CMSS1 CNBD1 CREB3L4 CRPPA CTCF CTCFL DIAPH2 DYNC1I1 E2F1 E2F2 E2F3 E2F4 E2F5 E2F6 E2F7 EBF3 EGR1 EGR2 EGR3 EGR4 EHF ELF1 ELF2 ELF3 ELF4 ELF5 ELK1 ELK3 ELK4 ELMO1 ERF ERG ESRRG ETS1 ETS2 ETV1 ETV2 ETV3 ETV4 ETV5 ETV6 FER FEV FLI1 FOS FOSB FOSL1 FOSL2 FOXA1 FOXA2 FOXA3 FOXB1 FOXB2 FOXC1 FOXC2 FOXD1 FOXD2 FOXD3 FOXD4 FOXE1 FOXE3 FOXF1 FOXF2 FOXG1 FOXH1 FOXI1 FOXI2 FOXI3 FOXJ1 FOXJ2 FOXJ3 FOXK1 FOXK2 FOXL1 FOXL2 FOXN1 FOXN2 FOXN3 FOXN4 FOXO1 FOXO4 FOXO6 FOXP1 FOXP2 FOXP3 FOXP4 FOXQ1 FOXR1 FOXR2 FOXS1 FRMPD4 GABPA GALNT18 GATA1 GATA2 GATA3 GATA4 GATA5 GATA6 GCM1 GLI3 GLIS1 GLIS2 GPC5 GPS2 GXYLT2 GZMA H2BC11 H4C3 HDAC1 HDAC2 HDAC3 HDAC8 HDAC9 HES1 HEXIM1 HEXIM2 HHIP HINFP HSF1 HSP90AA1 HSP90AB1 ICA1 IKBKB IKBKG IKZF1 ING2 IRF4 IRF8 IRGM ITGA1 ITPR2 JARID2 JDP2 JUNB JUND KDM1A KLF1 KLF10 KLF11 KLF12 KLF13 KLF14 KLF15 KLF16 KLF17 KLF2 KLF3 KLF4 KLF5 KLF6 KLF7 KLF8 KLF9 LAMB3 LEF1 LHX1 MAP3K14 MAPK1 MAPK11 MAPK12 MAPK13 MAPK14 MAPK3 MAPK8 MAPK9 MAZ MBD3 MECOM MTA1 MTA2 MTHFD1L MYOD1 NCOR1 NCOR2 NEIL3 NFAT5 NFKB1 NFKB2 NFKBIA NFKBIB NFYB NRF1 OSBPL3 OVOL1 OVOL2 PBX3 PDE3B PHF12 PLAG1 PMEPA1 PRDM1 PRKCA PRKCB PTK2B PTMA RAD21 RAPGEF5 RARA RBBP7 RBL1 RCOR1 REL RELA RELB RFC3 RRM2 RXRA RXRG SAMD12 SAMSN1 SAP18 SAP30 SCN3A SELL SH3RF3 SIN3A SIN3B SLAMF6 SLFN5 SLIT1 SMC1A SMC1B SMC3 SMYD3 SNAI1 SNAI2 SNAI3 SP1 SP2 SP3 SP4 SP8 SP9 SPDEF SPIB SREBF2 ST8SIA4 STAG1 STAM STT3B STXBP6 TBC1D5 TBC1D8 TBL1X TBL1XR1 TBX15 TBX5 TCF12 TCF3 TCF4 TCF7 TCFL5 TFAP2B TFAP2C TFAP2E TFDP1 TGFBR2 THAP11 THEMIS TLE1 TLE2 TLE3 TLE4 TLE5 TMSB4X TNFAIP3 TOX TOX2 TRAF2 TSPOAP1 TTC28 TTC39B UBE2E2 USF2 UTRN VEPH1 XBP1 YY1 YY2 ZBTB14 ZBTB33 ZBTB7A ZFP57 ZIC1 ZIC3 ZIC4 ZIC5 ZNF148 ZNF16 ZNF263 ZNF460 ZNF682 ZNF740

Column: ppat.1012467.s006.docx-0-Target; ppat.1012467.s007.docx-0-Target
Genes (8): CDK6 ETS1 FOXE3 SAMD12 SMC3 TNFAIP3 ZIC5 ZNF740
